Paper: PMC10308053
Source: Rummagene, which extracts columns of genes from supplementary tables. Genes are given as human symbols even where the study used another organism, and not in the table's order.

Column: mmc9.docx-1-Gene
Caption: and all assays and laboratory methods, can be found in the Supplemental Appendix and **Supplemental Tables 1 to 3**  Supplemental Appendix
Genes (27): CXCL10, CCL5, OPA1, CDKN2A, CXCL1, GDF15, IL6, TGFB1, BAX, CDKN1A, MFN2, BCL2, FOXO4, NFKB1, B2M, DNM1L, PLN, ATP2A2, CCL2, MMP14, MMP1, FIS1, PPARGC1A, PPARGC1B, LMNB1, TIMP2, ACTN2
